Gene lists read by software from the paper's tables and supplementary files (Rummagene). Names were converted to human gene symbols, whatever the organism studied; row order is not kept.

Genes (14): RENBP LGALS3BP MRC2 CHI3L2 SLC2A10 CLEC5A LY75 CLEC2B FMOD COLEC12 GPC4 LGALS1 SRGN CLEC7A
Column: ACN3-12-1378.nxml-TABLE_3-Gene

Genes (7): SRGN CLEC5A FMOD GPC4 COLEC12 LY75 RENBP
Column: ACN3-12-1378.nxml-TABLE_4-Gene

Paper: PMC12257128
